Paper: PMC13192875
Gene lists read by software from the paper's tables and supplementary files (Rummagene). Names were converted to human gene symbols, whatever the organism studied; row order is not kept.

Column: v2.xml-Table_1-ISNCSCI_level
Genes (10): C3, C7, C4A, C2, C6, C5, SLC25A5, CD2, CD6, CD1A
